Paper: PMC5325383
Gene lists read by software from the paper's tables and supplementary files (Rummagene). Names were converted to human gene symbols, whatever the organism studied; row order is not kept.

Column: oncotarget-07-63537-s003.xls-Blad1-Unnamed_2
Caption: also overexpressed in BRCA1/2-deficient breast cancer relative to sporadic breast cancer (p < 0.1, **Supplementary Table 2**)
Genes (458): H1-1, SMC3, ACAA2, KLHDC4, VNN1, TMED5, DSG3, EIF2B2, CD44, IGSF8, CAND1, SF3A3, HSP90AB1, IFITM3, XRN2, TNC, SPTBN2, EGFR, RPL26, NT5C2, CD109, HLA-C, TKFC, PSAPL1, ARHGDIB, CTNNA1, DSC2, ARF6, INHBB, ANXA11, GPC1, BTF3, ANPEP, DNAJB11, PACSIN2, MGAT2, GAS6, ADAM17, DMKN, CHIT1, FGFBP1, SLC7A5, CORO1C, DPP7, TTLL12, PRPF8, CRIP2, PALLD, UBR4, LYPD6B, TWSG1, CPNE8, GOLIM4, RPS13, BPNT2, SDC1, EIF3A, ST14, RGMA, H2AC11, SMC2, SEMA3C, PCSK6, MACROH2A1, DERA, CCT7, LAMA5, PTPRG, DNAJA1, EPHB6, EIF3L, COL12A1, SBSN, ATP6AP2, SDC4, CES2, PRNP, CELSR2, HINT1, PLOD1, EIF4A2, PLOD3, PIP, PLTP, RAB1A, DARS1, NOP10, SEMA3E, RPRD1B, B3GAT3, STARD5, SUB1, SLIT2, PDLIM1, JAG1, SRSF6, RBBP5, RPL19, PLP2, IL1RAP, LMAN2, PPP3R1, ENTPD6, RPS16, NRP1, IGFBP3, KLK10, RAB35, NT5E, H1-0, RBPJ, HYAL1, ERP44, MST1, SERPINB10, CKAP5, SF3B1, COPG1, EIF3B, SF3A1, RPL18A, EFEMP1, LTBP3, RPS4X, CTNNB1, FLRT2, NENF, PROCR, NRG1, RPL14, PGLYRP3, SRSF3, PPIB, RPL27, GAS1, PDIA6, SPINK5, UNC5B, PDGFA, SPP1, ADGRL3, COPS3, GGH, B4GALNT1, FETUB, P4HA2, SLPI, NUCB1, PWP1, CP, PA2G4, EIF1AX, SPON2, SART3, GNPTG, THG1L, EHD2, SEMA3D, LGALS7, PTHLH, MINPP1, ST13, DNAJC3, PGAM5, SEPTIN7, HSPA13, TIMP1, CPE, ARTN, BPIFC, HSPA5, RPS2, DSC3, TOP1, CHCHD7, LRRC47, LAMB3, SERPINB8, HNRNPC, ADAM15, PKP3, H1-5, NRDC, CYFIP1, EEF1D, CPOX, BZW2, SMC1A, YKT6, SRSF1, OAF, MGAT5, ASPA, CTH, PCYOX1, VSNL1, CTCFL, IFITM2, TIMP3, MMRN2, MAN1A2, CRISP3, SUPT16H, LIPG, GGTA1, TIGAR, SLC12A2, ANGPT1, EIF3M, RPL7, B3GALT6, ADAM8, LPL, ITGB4, LAMA4, HSP90B1, NPM3, ADAMTS1, TRIM47, TRA2B, NAP1L1, CANX, CCT3, NAP1L4, TRMT10A, CLSTN1, SEC23A, DNASE2, CST6, ADGRL2, PCDH18, NUDT3, CBX3, SNCG, COLGALT1, MOXD1, GRWD1, TGFBI, GLCE, SLC7A1, H2AZ1, EIF3H, CREG1, HIBADH, PSCA, NCKAP1, FST, PGLYRP2, AXL, ZRANB2, PLCG2, PSMB8, AP1M2, CUL3, DNAJB9, EPHA7, EIF3E, MAN1B1, SEMA4B, TSPAN4, IPO7, SIL1, CCT2, GPS1, EIF4G1, MCFD2, LAMB1, RARS1, SRSF9, LAMB2, POGLUT2, COPS8, COPS6, GPC4, PPIC, MYBBP1A, PLS3, FLRT3, P4HA1, CMAS, LMAN1, HTRA1, LAMC1, GDF15, POGLUT1, PPP3CA, CACYBP, DNMT1, IGF2R, MEMO1, NOLC1, GCNT2, PTPRZ1, NUCB2, TINAGL1, CRELD2, NECTIN1, CTSV, EFTUD2, COPS4, ANP32E, USP9X, PDGFC, ILF3, THUMPD1, LARP7, CCT5, TOP2A, ANP32A, SSB, CST3, LTBP4, SFRP1, SERPINB2, H1-3, ENPP1, BAG3, USP39, ST3GAL4, CCT4, SEPTIN8, PDIA3, EMB, EIF3D, FTL, COPS2, DDX17, S100A14, CPA4, H2AX, SLC3A2, ROCK2, CALU, LFNG, EIF3CL, CDH1, AGRN, RRBP1, PIN1, VEGFD, FAT2, IMPA2, SEPTIN11, CDC73, TNPO1, MRTO4, BMP6, MAN1A1, HBA1, EIF3F, DAG1, AP2M1, EIF5, RTN4, ADPGK, PRKCSH, TCP1, H1-4, CALR, SELENOF, ERP29, TSLP, WDR5, ECM1, CDH3, CHL1, B3GNT2, MGAT1, RPLP0, DHX9, TMPRSS11E, ATP6V1H, COL18A1, HYOU1, SNRPD1, GALNT18, EFNB1, RPS7, DNAJA2, SDF2L1, BZW1, RPS9, PURB, ALDH3A1, RPP30, CDH13, CAMK2D, SSRP1, DDX3Y, LBP, RCN1, HMGB2, ANG, NEO1, TGFB1, DEK, PRDX4, FBLN1, LTF, ATP6V1D, ADPRH, CDSN, PAM, RNASE4, PGLYRP1, ALCAM, AIFM1, SNRPD2, NQO1, CLIP1, TENM4, VWA1, PCDH7, HSP90AA1, ADH7, FUCA1, MOGS, MBTPS1, CLNS1A, ARG1, GANAB, CHADL, EIF3K, LIPA, PDCD6, UGGT1, POMP, MLEC, SRSF10, CNPY4, FGFR1, SMYD5, PPM1L, HSPG2, UBE2H, C1QBP, CKS2, CXCL6, PDIA4, PTN, ORM1, SF3A2, CHID1, HDAC2, ERAP1, USO1, QSOX2, NPM1, SNRNP70, ADAMTSL4, F11R, SDF2, RPS3A, LYPD3, POFUT1, B3GLCT, EFNA5, COL17A1

Column: oncotarget-07-63537-s003.xls-Blad1-Unnamed_15
Caption: also overexpressed in BRCA1/2-deficient breast cancer relative to sporadic breast cancer (p < 0.1, **Supplementary Table 2**)
Genes (10): SRSF1, SMC1A, TOP2A, PRPF8, SMC3, SRSF3, SSRP1, TOP1, DHX9, SUPT16H

Column: oncotarget-07-63537-s004.xls-Sheet1-Unnamed_6
Caption: tool in conjunction with gene ontology (GO) analysis. Detailed GO results are shown in **Supplementary Table 3**
Genes (9): FST, B3GLCT, PCDH1, ASL, TPM3, NQO1, SF3A2, ADAM8, TOP1

Column: oncotarget-07-63537-s004.xls-Sheet1-Unnamed_8
Caption: tool in conjunction with gene ontology (GO) analysis. Detailed GO results are shown in **Supplementary Table 3**
Genes (85): MAN1B1, MACROH2A1, FST, SFRP1, SRSF1, ASL, ACLY, NQO1, IGFBP3, HDAC2, MPI, SF3A2, ADH7, ATP5F1A, IDH3A, B3GALT6, ALAD, UBA2, TNC, CTNNB1, GPS1, IDH2, SDC1, NAE1, EIF4G1, LPL, LIPA, VNN1, TGFB1, TOP1, PLOD2, NPM1, CDH3, COPS2, COL5A1, CES2, DNMT1, TGFBI, LTBP4, SMC1A, CXCL1, RGMA, FGFBP1, HAT1, GPC4, PLTP, HYOU1, ANXA11, MGAT1, GNPDA1, S100A13, SERPINH1, FAH, B3GLCT, COL17A1, KRT18, TPM1, RPS24, VEGFD, LAMA4, CNTN2, ANGPT1, HMGB2, HSP90B1, SRSF6, RTN4, ATP5IF1, JAG1, CAND1, B4GALNT1, SMC3, SLC12A2, GAS1, WDR5, GRWD1, PCSK9, CALD1, PTN, H1-0, LTBP3, TCN2, RPS3A, NCAM1, PTHLH, P4HA2

Column: oncotarget-07-63537-s004.xls-Sheet1-Unnamed_9
Caption: tool in conjunction with gene ontology (GO) analysis. Detailed GO results are shown in **Supplementary Table 3**
Genes (74): CES2, TNC, CNTN2, GDF15, TOP1, PRPF8, TGFB1, B3GALT6, H1-0, CCL5, COL17A1, DNMT1, RTN4, LTBP3, PCSK9, HSP90B1, HDAC2, GNPDA2, KRT7, B3GLCT, ATP5PF, TPM3, SDC4, MOGS, VEGFD, JAG1, ASL, LTF, CTNNB1, S100A13, NQO1, ATP5IF1, RPS2, PTN, IDH2, HMGB2, SUPT16H, LAMA4, GNPDA1, VNN1, B4GALNT1, NAE1, TGFBI, NPM1, PCDH1, EIF5, SNCG, ATP5F1A, MAN1B1, RGMA, FAH, GAS1, SDC1, SFRP1, ANGPT1, POFUT1, IDH3A, LTBP4, COL5A1, WDR5, DNAJB9, NPM3, RPS3A, COPS2, PLTP, ACLY, FST, PURB, PTPRZ1, NOLC1, ALDH3A1, SRSF6, TPM1, LIPA

Column: oncotarget-07-63537-s004.xls-Sheet1-Unnamed_10
Caption: tool in conjunction with gene ontology (GO) analysis. Detailed GO results are shown in **Supplementary Table 3**
Genes (67): FN1, SNCG, DNMT1, ADAM8, SRSF9, MOGS, LAMA4, COL5A1, GAS1, TNC, MACROH2A1, MRTO4, COPS2, HMGB2, MAN1B1, ALDH3A1, GNPDA2, HDAC2, POFUT1, ANXA11, EIF5, MPI, NPM3, PTPRZ1, ACLY, ARHGDIB, JAG1, SFRP1, FST, RPS4X, PURB, CNTN2, PCSK9, ATP5IF1, NAP1L1, WDR5, EMB, SDC4, ADH7, SRSF6, ATP5F1A, IGFBP3, IDH2, S100A13, SUPT16H, ANGPT1, H2AZ1, CAND1, HAT1, ATP5PF, NPM1, COL17A1, GDF15, RPS2, CCL5, H1-1, LIPA, VNN1, LTBP4, SERPINB10, ASL, PTN, TPM3, LTBP3, CTNNB1, TGFB1, IDH3A

Column: oncotarget-07-63537-s004.xls-Sheet1-Unnamed_11
Caption: tool in conjunction with gene ontology (GO) analysis. Detailed GO results are shown in **Supplementary Table 3**
Genes (54): ATP5F1A, MGAT5, HMGB2, CTNNB1, RPS4X, TNC, LTF, IDH3A, USP39, GDF15, SF3A2, PWP1, POFUT1, FGFBP1, NPM1, MOGS, COL5A1, LTBP4, GAS1, PLTP, IDH2, FST, ATP5PF, ADAM8, ADH7, PCSK9, DNMT1, NPM3, LAMA4, ACLY, PIP, CAND1, TPM3, HAT1, UBA2, SDC4, JAG1, SFRP1, SRSF9, ANGPT1, PRPF8, H1-1, VNN1, SUPT16H, FAH, ASL, MACROH2A1, GAS6, FN1, TGFB1, RPS2, COL6A1, NAP1L1, RPS24

Column: oncotarget-07-63537-s004.xls-Sheet1-Unnamed_12
Caption: tool in conjunction with gene ontology (GO) analysis. Detailed GO results are shown in **Supplementary Table 3**
Genes (50): IDH3A, FST, IDH2, POFUT1, GAS1, SFRP1, SMC3, ACLY, ZYX, DEK, LTBP4, H2AZ1, ATP5PF, TRA2B, PRPF8, MACROH2A1, SF3A2, SDC4, RPS4X, NPM3, CTNNB1, WDR5, FGFBP1, SUPT16H, NPM1, JAG1, H1-1, VNN1, FN1, VEGFD, ADH7, RPS2, TGFB1, USP39, NQO1, PTN, NAP1L1, MGAT5, ASL, ARHGDIB, SMC1A, SSB, ANGPT1, DNMT1, TNC, MMRN2, GDF15, RPS24, EFTUD2, FAH

Column: oncotarget-07-63537-s004.xls-Sheet1-Unnamed_13
Caption: tool in conjunction with gene ontology (GO) analysis. Detailed GO results are shown in **Supplementary Table 3**
Genes (40): ATP5F1A, FN1, JAG1, GPC4, RPS24, FGFBP1, NAE1, WDR5, CCL5, B3GLCT, B4GALNT1, ANGPT1, ASL, ATP5PF, POFUT1, IDH3A, ADH7, SMC3, USP39, SMC1A, EFTUD2, TRA2B, TGFB1, GAS1, FAH, PWP1, PURB, TNC, FST, VEGFD, DNMT1, NQO1, CTNNB1, SF3A2, NAP1L1, GPS1, PCSK9, H2AZ1, NPM1, RPS4X

Column: oncotarget-07-63537-s004.xls-Sheet1-Unnamed_14
Caption: tool in conjunction with gene ontology (GO) analysis. Detailed GO results are shown in **Supplementary Table 3**
Genes (30): MACROH2A1, GAS6, RPS24, RGMA, NQO1, NAE1, SUPT16H, TRA2B, JAG1, PTHLH, COL5A1, FGFBP1, FAH, NPM3, CTNNB1, PTN, IGFBP3, H1-0, USP39, NAP1L1, TGFB1, VEGFD, SF3A2, ASL, ATP5IF1, GAS1, B4GALNT1, PWP1, FST, IDH3A

Column: oncotarget-07-63537-s004.xls-Sheet1-Unnamed_15
Caption: tool in conjunction with gene ontology (GO) analysis. Detailed GO results are shown in **Supplementary Table 3**
Genes (26): USP39, COL17A1, MACROH2A1, CFDP1, PLTP, NAE1, JAG1, CTNNB1, TGFB1, H2AZ1, SMC1A, WDR5, FGFBP1, PURB, IDH3A, NPM3, FN1, SF3A2, PTHLH, VEGFD, SDC1, TOP1, FAH, SDC4, SSB, POFUT1

Column: oncotarget-07-63537-s004.xls-Sheet1-Unnamed_16
Caption: tool in conjunction with gene ontology (GO) analysis. Detailed GO results are shown in **Supplementary Table 3**
Genes (21): P4HA2, SMC3, GPC4, NAP1L1, TGFB1, ALDH3A1, CTNNB1, SF3A2, RGMA, NAE1, SMC1A, ATP5F1A, MRTO4, LAMA4, ATP5PF, EPHB6, SDC4, CDH3, H1-1, SFRP1, MPI

Column: oncotarget-07-63537-s004.xls-Sheet1-Unnamed_17
Caption: tool in conjunction with gene ontology (GO) analysis. Detailed GO results are shown in **Supplementary Table 3**
Genes (17): SDC1, SF3A2, PTN, TGFB1, DYNC1I2, PURB, MPI, DNMT1, CTNNB1, UBA2, PTHLH, TGFBI, PWP1, HDAC2, RGMA, FAH, THUMPD1

Column: oncotarget-07-63537-s004.xls-Sheet1-Unnamed_18
Caption: tool in conjunction with gene ontology (GO) analysis. Detailed GO results are shown in **Supplementary Table 3**
Genes (17): SUPT16H, SDC1, IDH2, LAMA4, MACROH2A1, RGMA, ATP5PF, UBA2, MRTO4, SART3, TGFB1, ANGPT1, PIP, SSB, CTNNB1, SFRP1, PTHLH

Column: oncotarget-07-63537-s004.xls-Sheet1-Unnamed_19
Caption: tool in conjunction with gene ontology (GO) analysis. Detailed GO results are shown in **Supplementary Table 3**
Genes (16): COL17A1, CTNNB1, GDF15, NPM3, PCSK9, BZW2, GPC4, PTHLH, SMC3, RGMA, SFRP1, RPP30, FGFBP1, IDH2, SDC1, ANGPT1

Column: oncotarget-07-63537-s004.xls-Sheet1-Unnamed_20
Caption: tool in conjunction with gene ontology (GO) analysis. Detailed GO results are shown in **Supplementary Table 3**
Genes (16): MRTO4, ANGPT1, VEGFD, TOP1, DNMT1, ARHGDIB, COL17A1, GPC4, PTN, PCSK9, SFRP1, ATP5IF1, RGMA, ATP5F1A, LAMA4, POFUT1

Column: oncotarget-07-63537-s004.xls-Sheet1-Unnamed_21
Caption: tool in conjunction with gene ontology (GO) analysis. Detailed GO results are shown in **Supplementary Table 3**
Genes (14): POFUT1, SDC1, ATP5PF, EPHB6, ANGPT1, VEGFD, COL17A1, TGFBI, RGMA, ATP5IF1, PWP1, PTN, ATP5F1A, CAND1

Column: oncotarget-07-63537-s004.xls-Sheet1-Unnamed_22
Caption: tool in conjunction with gene ontology (GO) analysis. Detailed GO results are shown in **Supplementary Table 3**
Genes (12): GDF15, ARHGDIB, SDC1, HDAC2, EMB, ATP5PF, VEGFD, LAMA4, ANGPT1, SFRP1, PIP, ATP5F1A

Column: oncotarget-07-63537-s004.xls-Sheet1-Unnamed_23
Caption: tool in conjunction with gene ontology (GO) analysis. Detailed GO results are shown in **Supplementary Table 3**
Genes (8): PIP, POFUT1, COL17A1, IPO7, LAMA4, PTN, VEGFD, ATP5PF

Column: oncotarget-07-63537-s004.xls-Sheet1-Unnamed_24
Caption: tool in conjunction with gene ontology (GO) analysis. Detailed GO results are shown in **Supplementary Table 3**
Genes (8): COL17A1, SUPT16H, VEGFD, PTN, FGFBP1, NPM1, SFRP1, ANGPT1

Column: oncotarget-07-63537-s004.xls-Sheet1-Unnamed_25
Caption: tool in conjunction with gene ontology (GO) analysis. Detailed GO results are shown in **Supplementary Table 3**
Genes (8): PIP, ARHGDIB, DNMT1, SUPT16H, SFRP1, ANGPT1, FGFBP1, VEGFD

Column: oncotarget-07-63537-s004.xls-Sheet1-Unnamed_26
Caption: tool in conjunction with gene ontology (GO) analysis. Detailed GO results are shown in **Supplementary Table 3**
Genes (7): H2AZ1, CAND1, PTN, SLC12A2, ARHGDIB, PIP, POFUT1

Column: oncotarget-07-63537-s004.xls-Sheet1-Unnamed_27
Caption: tool in conjunction with gene ontology (GO) analysis. Detailed GO results are shown in **Supplementary Table 3**
Genes (6): DNMT1, PTN, PTPRZ1, SLC12A2, ANGPT1, VEGFD

Column: oncotarget-07-63537-s004.xls-Sheet1-Unnamed_28
Caption: tool in conjunction with gene ontology (GO) analysis. Detailed GO results are shown in **Supplementary Table 3**
Genes (5): GAS1, PTPRZ1, POFUT1, ANGPT1, NPM3

Column: oncotarget-07-63537-s004.xls-Sheet1-Unnamed_29
Caption: tool in conjunction with gene ontology (GO) analysis. Detailed GO results are shown in **Supplementary Table 3**
Genes (5): PURB, GAS1, POFUT1, VEGFD, MACROH2A1

Column: oncotarget-07-63537-s004.xls-Sheet1-Unnamed_30
Caption: tool in conjunction with gene ontology (GO) analysis. Detailed GO results are shown in **Supplementary Table 3**
Genes (5): GAS6, ARHGDIB, VEGFD, PTHLH, CAND1

Column: oncotarget-07-63537-s002.xls-Blad1-Unnamed_2
Caption: non-classical (29–33%) secretory pathways as determined with SignalP and SecretomeP (Supplementary Figure 2 and **Supplementary Table 1**)
Genes (1928): INHBB, MINDY3, NDUFV2, MTAP, NIT1, GPC4, ADAM12, PLOD2, B4GALT1, MAT2A, DDX39A, GLO1, CLTA, MRPL12, IGFBP3, PTK2, FSCN1, KRT5, LAMTOR2, DIP2B, PEPD, PACSIN2, PRMT5, RPS3A, ATP6V1C1, CXCL2, NPNT, XDH, PLOD1, HINT1, PRMT1, EXT2, ELAC2, PITPNA, CCT2, SGSH, ZNF706, CROT, JUP, SERPINB7, JAG1, TINAGL1, VWA1, RNH1, SPAG7, PTN, CCBE1, RPS14, GNAS, NME2, TXNL4A, MAN2A2, PA2G4, EFNB1, KRT16, SORL1, HSP90AA1, VPS35, TWF1, EIF2S3, CNN2, PGAM5, BTD, PSMG3, PHF20L1, LOXL3, DNPH1, ST14, METRNL, SERPINC1, GALK1, MYOF, KPNB1, GLA, RPS23, TGM2, MVB12A, NAMPT, HIBADH, NAE1, CX3CL1, ETF1, ESYT1, TRIAP1, SEMA3C, XPNPEP1, NUDT21, PCDH1, PPT1, CCT7, SUMF1, CMC1, COL4A6, DLD, NLE1, CST3, PARVA, PABPC4, CSRP2, ATOX1, PSMD3, GALNT4, HMGB2, COL4A1, LSR, GMPPB, MACROH2A1, ASNS, PLS1, RBX1, ACTR1A, NQO1, NPAS3, PHF5A, CAB39, PRDX1, HSD17B10, ARMC10, NPEPL1, RPL18A, KLHDC4, CRYZL1, CBX5, CBX3, DCUN1D1, PCNP, RENBP, OTUB1, EIF3H, PSMD4, IGFBP7, PPP4C, NIF3L1, CDSN, CTSA, DERA, NUP37, IQGAP1, LY6S, SLC3A2, TPD52, PBDC1, ARSA, STIP1, CMAS, LRRC15, EIF2A, TJP2, YKT6, ITIH3, TPMT, RPL5, RPS27L, UBE2N, CSF1, MYL12B, PPL, HNRNPA0, H1-3, PUF60, PPAT, CCN1, SORD, LARP4, ACTN1, PAFAH1B3, RABGGTA, TTLL12, PHPT1, NT5C, APLP2, PSMB5, MVP, PEF1, HNRNPA1, ITGA2, CASP3, CA2, YARS1, CDV3, SLC12A2, PSMD8, LIN7C, ANGPTL7, LARP7, ADH7, PCNA, DUT, OXR1, COPS2, COTL1, LAMB3, MAGOHB, H2AX, UBE2E3, S100A10, RAB35, ATIC, MAT2B, PSMD2, STX7, PPP1R12A, RPLP0, CADM1, ESD, RAB14, ARPC5, CKB, SNRPD1, LY75, HMBS, ATP6AP1, PRDX6, NEDD8, HSD17B4, DSG1, KNG1, PXDN, MCFD2, WDR12, ENOPH1, PTER, UBFD1, ARG1, PNP, VTN, KIRREL1, MYBBP1A, RBM3, UGP2, DDX42, SIL1, ALDH16A1, PCBD2, IL1RAP, PGP, KRT14, LOXL4, DNMT1, PSME2, TACSTD2, RABIF, CLDN4, ARHGDIB, NECAP2, PLS3, TSPAN14, CTSV, RPIA, ALYREF, HTRA1, ADI1, SARNP, RPS3, PLXNB1, ANP32E, GART, LARS1, GOLGB1, PRDX3, GALNS, NAP1L1, CDH3, LMNB2, MMP11, ADRM1, NAP1L4, ADISSP, VLDLR, SRSF7, C3, NLN, CLTB, LAMP1, CSF1R, HEXB, SBSN, CCT6A, CHI3L1, HSPA1A, CAST, FUS, PLD3, PSMC3, NAA25, PWP1, GALNT2, PPBP, RBP1, LDHA, DNAJC10, VPS45, P4HA1, WDR77, SPP1, TAGLN, FHL3, ISCA2, ADK, ERP44, COX17, TMOD3, KHSRP, PRKAR2B, DCTN1, ANXA5, KRT78, CTNNB1, INPP1, MYCN, PSMA3, STARD5, IGFBP2, B2M, ATXN10, GCSH, ARTN, DBNL, H1-1, PCDH7, QSOX1, ADPGK, TRA2B, PAFAH1B2, USP7, COXFA4, FAM3A, CCT3, BPHL, SERF2, PURB, AFDN, SMPD1, TMPRSS11E, SRSF6, IGF2R, TPI1, MBTPS1, ACADL, NOP10, HDAC2, COLGALT1, YWHAZ, CHADL, COL18A1, C1QBP, TFG, MIF, CETN2, KRT6A, SERPINB9, TAX1BP3, HDHD2, ANXA2, B3GLCT, IFI30, FRRS1, VIM, G6PD, CD2AP, PAICS, CAPN2, HNRNPC, AARS1, S100A4, PPP5C, BPIFC, EEF1E1, PTS, L1CAM, CREG1, MMRN2, MAN2B1, SOD1, TSPAN4, FBLN2, ACACA, LRP5, DNAJC9, HYI, GATD1, GALNT10, WFDC2, LAMP2, MRI1, PAFAH1B1, ADPRH, PSME3, PKP3, ENTPD6, SERPINE2, C11orf68, NUDCD1, CES2, LFNG, IDH2, EIF4H, SLC2A1, EXTL2, PTK7, DYNLT3, CDK2, DDR1, NAPA, EIF3CL, MANF, EIF3F, PPP1CC, VNN1, NARS1, GMFB, CCL5, RPL18, KGD4, CDK1, CCDC124, DSG3, EEA1, ADAM8, ROCK2, ITM2B, FLNA, RUVBL2, GANAB, STRN, TMEM176B, BZW2, SPRYD4, ENPP1, SPINK5, BUB3, PPP2R1A, PPP3R1, PYCR3, FKBP4, PDLIM2, DNM2, CTNNBIP1, PSPC1, AKR1B15, RIDA, UBQLN1, GPC1, B3GNT2, WBP2, WIPI1, GPS1, HMGN5, UNC5B, MYL9, DYNLRB1, LMNA, CBX1, LRP6, USP5, ATP6V1H, HEXA, TRIM28, ATP6V1B2, LTBP4, CRELD2, PSMD6, EEF1B2, EFNB2, GSTM1, AP2B1, ACP6, CHL1, G3BP1, CSDE1, BRK1, SLC44A2, NACA, SPTAN1, BOLA1, VCP, BTF3, PDGFC, SMC3, COL12A1, TBCB, ERAP1, RAB5C, COPS4, AP2A1, COX6B1, FKBP1A, PRKACA, RPS7, ADGRL2, NOLC1, SEPTIN11, EXOSC2, PRNP, CFH, PSMB6, MORF4L2, SEMA3E, PDLIM7, GABARAP, IDUA, LMAN1, TUBA4A, CARHSP1, TNPO1, HNRNPD, RPLP1, ADSS2, RPRD1B, SKP1, CDH2, PLA1A, RALY, EFEMP1, ARF6, DIAPH1, BPNT1, TMEM59, PFAS, NAAA, FLOT1, POLR2G, HSPB1, AHNAK, COPB1, RABGGTB, ARF1, SMPDL3B, PPP2R2A, BPNT2, ARPC5L, PFDN2, RDX, PSMC1, AGRN, PABPN1, CAPZA2, ACTR2, CSF3, PLTP, DCPS, CCT5, ACO2, ACOT9, RBBP9, NAGA, EEF2, USO1, ANXA4, CBFB, H1-5, TXNL1, DNASE2, CTSB, C11orf58, CYFIP1, ACYP1, FXN, RBPJ, PPID, MDH2, PTPA, PGM3, ACTR3, SHMT1, TYMS, UBA3, HUWE1, SDF2L1, RAP1B, QDPR, DNAJC8, PHAX, PGAM1, DNAJC3, LIPG, PSMD7, PRSS23, CD109, GDI1, FAT2, HNRNPA3, PRCP, TIGAR, PSMD14, COPS6, SRP9, SMARCC2, CUTA, TKT, RAB6A, TGFBI, IPO5, MYB, MSLN, ASF1A, ADA, SMARCC1, MTREX, AKR1A1, SEC23B, PFN1, NXT1, EIF3K, GNB1, VPS26B, HIKESHI, A2M, SCP2, LAD1, DCBLD2, VSNL1, PDCD10, CXCL10, KRT8, NUDC, KIAA0319L, EPCAM, CORO1B, SF3A3, SH3BGRL3, RPS9, VEGFD, PTGDS, RAC1, TXN2, SPINT1, TGFB1, RAB11B, SRP14, IFNAR2, PLCG2, FDX2, SPR, MCAM, TARS1, HYAL1, DDX39B, SNRPB2, TMEM132A, HADH, FARSB, EIF5B, NECTIN1, EXOSC4, FNTA, UGGT1, STMN1, MATR3, DDX6, ALCAM, STX12, ACP5, EPHB3, COX5A, ACYP2, ANGPTL2, YWHAG, DNAJC2, ATP5PF, PTGR1, OAT, BIN1, SLC38A5, LACTB2, CST6, CAPZB, SAE1, LGALS3, LRPAP1, HSPA8, ZRANB2, DHFR, PCYOX1, THUMPD1, CELSR2, YWHAQ, CTBS, TRMT6, PLAU, NOTCH1, CXCL1, CTBP1, IGF2, B4GALT5, CA13, H1-0, TRMT10A, PLCB3, AP2M1, DSTN, SRSF10, NT5DC1, RAD23B, SERBP1, PLP2, GALNT18, CDC37, PREP, LIPA, SRSF1, SYNCRIP, DIS3, PRPF8, PPIA, MCM4, NUP93, CLIP1, LAMA3, MANBA, YBX3, HDGF, RRAGC, ITGA3, PITHD1, LAMB2, AMPD2, RTRAF, ACAA2, TOLLIP, GP1BA, TMEM106B, HNRNPK, HSPA13, ZFPL1, FAH, SF3A2, CRIM1, KRT18, HEBP2, CTTN, CARM1, APOB, DNAJA2, ATP6V1E1, MARCKSL1, PLCD1, NECTIN2, PPIE, SART3, SH3BGRL, TXNDC17, CACYBP, PPIB, ATP5ME, NCSTN, PLSCR1, PPP1CB, EIF1AX, RRM2, TARDBP, NDUFAB1, PPIL1, UBE2S, IMPA1, YWHAH, UBE2K, SCAF11, DYNLL1, LBP, PSMA7, CKS1B, UQCRHL, SPRR3, NRP1, COL16A1, DAZAP1, U2AF2, LGMN, CCT8, KRT1, GSTO1, TCN2, MGAT5, MTHFD1, ASL, VAT1, DRG1, TGFB3, CHORDC1, DHX9, PRKAR1A, PITPNB, TIMP1, HYPK, TPP2, SUMO3, SNX5, DPY30, PCBP1, ACO1, ADH5, MMP9, NHERF1, PTPN11, AAMDC, PSMD5, SDCBP2, LMNB1, RNMT, IGFBP4, FLRT2, COPS3, GSR, SNRPA, FKBP10, SUB1, BANF1, SEC24C, TIMM13, ACTL6A, XYLT2, ABHD11, GET3, TXNRD1, COL4A5, ANXA11, H6PD, SIAE, AACS, PTPN13, NAGLU, HSPD1, NCAM1, PHGDH, RPS21, PCOLCE2, PGLYRP3, SRSF9, P4HA2, LYPD3, TCP1, ATP5F1B, OGFOD1, PPIC, ITGA5, GSTM5, KARS1, SSRP1, PGLYRP1, UCHL3, AHSA1, DKC1, RNPEP, ALDOA, XPO1, ERP29, RARS1, GGACT, PSMB8, DDT, SKIC2, NPTN, ITGB4, CTSH, LASP1, PTPRG, KPNA4, EZR, NPEPPS, UBA2, TRAPPC3, PDE6D, THBS1, DYNLL2, PTBP1, ADAMTSL4, CSE1L, SEMA4C, RPL19, THBS3, LCP1, CRLF3, PKP1, SFN, VPS26A, CLINT1, TNC, PMM2, RALA, CP, STK24, TAGLN2, HDDC2, NDUFS6, H2AC11, IARS1, TBL1X, DSC3, ALDH2, PLEC, COMT, ATP6V1F, PLSCR3, HSBP1, PPP1R12B, ABHD14B, ECH1, BID, PCSK9, LAMA4, LIMA1, ARSB, RTN4RL2, API5, KRT10, AIFM1, SF3B5, LIF, PDCD5, SDF2, CTSD, CLNS1A, CHID1, YWHAE, UBE2V2, DNAJB9, HNRNPAB, TLN1, SRI, ECI1, FUBP1, DAG1, PPP3CA, EFNA5, SEPTIN9, PSCA, PALLD, ARPC3, PGD, CTH, RPL11, VEGFC, NR2C2AP, GPX1, POLR2H, VCAN, CCN5, NMT1, MGAT1, PADI2, RPS16, CDCP1, MRTO4, EPHA2, UBE2V1, EIF4B, CIRBP, GLUD1, SERPINB6, HGFAC, TSG101, DTD2, ARCN1, RAB1A, MET, IDE, PEBP1, GOT2, SELENOF, VASN, HNRNPU, PGK1, PLAUR, SUGT1, CRK, CTCFL, PABPC1, LXN, PSMB7, POLR2D, FKBP9, KRT17, GCLC, GLRX3, ITGAV, RPS15A, GMPS, GID8, RSU1, PTPRZ1, ADAM10, TUBB4B, B3GAT3, MXRA8, MAN1A1, PSMA5, B4GALNT1, MCRIP1, PSMA6, HP, CORO1C, SH3BGRL2, GNPDA1, MYH9, RBBP7, CLASP1, NIT2, MST1, RRBP1, RAB2A, EFEMP2, CTSE, MOGS, GNG12, CWF19L1, ISOC1, ADSL, FNTB, UNC13B, KLK10, EIF3L, SSB, NANS, UBAP2L, BASP1, LMAN2, CD81, ZPR1, GBA1, PSMG4, COPZ1, BSG, KIAA1549, MAN1B1, EVPL, S100A13, DDAH1, STRN3, POLR2E, VAMP7, PIN1, COL5A1, UBA1, FDX1, CKAP5, LSM3, POMP, MAN2A1, LTBP1, EIF5A, COL8A1, UNC79, MLEC, PCSK6, PLBD2, THG1L, MAPK14, PSMB9, ABRACL, LAMTOR3, COA6, RPLP2, ADPRS, TENM4, TPR, XYLT1, SERPINB11, ANPEP, SPON2, CLIC4, AAMP, EXT1, S100A14, PNPO, WDR1, ATP6V1A, NFU1, TSLIG1, EPHA7, SGTA, EPS8L2, CRKL, PLAA, AGA, METAP1, AIF1L, DNM1L, TSPAN9, FABP5, BAX, SNRNP200, MAPRE1, MFGE8, LAMB1, PPIF, GRN, EFNA3, ANXA3, NPC2, TUBB2B, LTA4H, COPB2, NAXE, DDAH2, MTPN, CTNND1, NUDCD3, UBR4, SMC2, PSMD9, DDX3Y, TIMP2, MOB1B, BLMH, SEMA7A, ADGRL3, CANX, ATP6V1D, UBLCP1, GOT1, EIF5, SFPQ, DARS1, CFL1, NAA20, PFDN5, LAMC2, LY6E, PRDX5, EIF3E, PTHLH, APP, ACLY, RNASE4, GFUS, MKI67, APIP, GLB1, AP2A2, HSP90AB1, SNRPF, MOXD1, CDH1, GABARAPL2, SYNJ1, UXS1, SOD2, PDLIM5, CWC22, SERPINF1, SWAP70, PRKCSH, CADM4, PLAT, GOLM1, CLSTN1, EIF3B, RACK1, SNRPB, AKR1B1, RPP30, MARCKS, MPI, PLPBP, ACY1, OSTF1, GAS1, PARK7, ALAD, CSRP1, TIMM8A, GDF15, DHX15, CS, ARPC2, ICAM1, PAK1, CCL20, GSS, TKFC, UBE2D3, SBDS, RTN4, SF3A1, MTHFD2, MDH1, NUDT2, MAPK1, TIMM9, ADGRG6, CNPY4, ECHS1, TRMT61A, BCL2L13, CYRIB, DSC2, CD9, VAMP8, PRPF19, CAPRIN1, SLC16A1, ACTC1, BAG3, POGLUT3, FAM3C, POFUT1, MYDGF, DENR, DYNC1H1, FN1, ANP32A, GGTA1, TPT1, FDPS, TIMP3, YME1L1, PSMD13, CDC73, ANXA1, SDF4, PEA15, ITPA, CFL2, UBQLN2, KRT31, LMO7, HCK, ASPA, RPS11, DCTN3, USP9X, EFNA1, BLVRA, CLU, DEK, GALC, FAM107B, CD14, GCAT, DNPEP, SMC1A, FGFR1, GGH, UBL5, MINPP1, POSTN, GALNT7, ALB, ARPC1B, AIMP1, FURIN, UCHL5, GALM, FASN, SLIT2, F11R, DCPH1, TFRC, EIF4A2, ZBED5, SLC7A5, RPS10, DYNC1I2, ADAM9, GAA, B3GNT7, NEU1, APEX1, PPP1R7, HNRNPDL, SNW1, THRAP3, PRSS22, COPG1, S100A11, PPT2, KLK8, RCC2, GOLGA7, PTPN12, MDP1, LAMA5, TSLP, GNS, SEC22B, KRT7, PPP1CA, CSTB, SEMA4B, IDH1, SERPINH1, IL24, DDB1, ANXA6, TPP1, EIF4A1, ASAH1, MCTS1, UBE2A, SNRPD3, NDRG1, APRT, ADAMTS4, NUDT9, EFHD1, ADAMTS1, QSOX2, PSMD12, LCN2, VWA5A, TXN, NOTUM, SERPINB5, CALR, C12orf57, EPS8, SHMT2, IPO7, ANGPTL4, DCTN2, SNX12, NUDT3, EGFR, NSFL1C, PIP, ATP6V1G1, FABP4, CPE, RAB18, UAP1L1, SF3B2, EPHB6, MCM6, RCN1, HSPA4L, CDC5L, ADAM15, PSMD1, NENF, AHNAK2, FKBP5, CAD, PTPRS, ZNRD2, P4HB, BST1, OAF, RPL26, NDST1, HDGFL3, H2AZ1, SMAP1, SEC23A, MAN1A2, TWSG1, LYPLA1, NBL1, EFHD2, SHISA5, COPE, EWSR1, FGFBP1, SLPI, HMOX2, HTRA2, RPS4X, BMP1, CIAO1, DMKN, CHCHD7, PITRM1, CTSZ, TTC39C, SEPTIN8, EPDR1, ATP6AP2, UFM1, PFDN6, ARPP19, LNPEP, SEMA3A, HSP90B1, LSM4, GRPEL1, SEMA3D, FST, PDIA3, NT5E, CHIT1, RPL4, CNPY3, POGLUT1, CCN2, LAP3, PCDH18, DSG2, C1S, CAP1, WDR5, GOLIM4, NISCH, PTPN23, SEC13, PSMC6, PSPH, SRSF2, CDH13, CAPNS1, NPM3, PCMT1, AXL, CUL1, PICALM, CMPK1, RUVBL1, DLG1, RAE1, UFD1, IDS, SRM, PSMB1, SPHK1, FAT1, PSIP1, EPS15, THOP1, LYPD6B, AP1S1, PSMD11, CELSR1, AKAP12, CPSF6, PTTG1IP, ILF2, FTL, SEC24D, UROD, ZYX, RPL7, SERPINB10, FEN1, CZIB, TIMM10, HSPA5, MYL6, FSTL3, SUPT16H, GLRX5, USP14, PYGB, DNAJA1, CXADR, COL6A1, EPHB2, APEH, AK2, CNDP2, PDIA4, VPS37B, PTPRK, ECM1, UBE2M, CHMP4B, SEPHS1, RPL23, CNBP, MOCS2, MMP3, UNC119B, PLA2G7, EEF1G, AIP, NGF, RAB7A, CAMK2D, REXO2, PRDX2, VPS29, OSMR, PDGFA, MAP4, NUCB2, MIX23, OLA1, MAP1LC3B, SNCG, FH, CPNE8, UBL4A, CALD1, SCRN1, EMB, EEF1D, PSAT1, AEBP1, ENPP5, CAPZA1, ACAT2, BOLA2, RPL14, DUSP3, FLNC, GNAI2, BZW1, SUMF2, HNRNPR, BMP6, SPARC, GLCE, TALDO1, GET4, NIBAN2, ANKFY1, SORT1, COMMD6, MAN2B2, GLTP, VBP1, PPP1R14B, LAMC1, H1-4, JPT1, PCBD1, CRABP2, EIF1, WBP11, SMYD5, VAPA, HPRT1, ENY2, PFDN1, PSMB2, EIF2B2, SCPEP1, OXCT1, NIPSNAP3A, EHD1, GPD1L, ARL8B, HCFC1, NHLRC2, PDIA6, COL7A1, EPRS1, ERO1A, TES, PGLYRP2, PLXNA1, CAPG, ADAMTS5, GLOD4, USP39, GNB2, ACOT7, PIR, KHDRBS1, RPL6, RCN2, SERPINB8, ALDH9A1, PTPRF, GPI, GM2A, LTBP3, PRDX4, SFRP1, PLOD3, NT5C2, CTNNA1, NRDC, LPL, HLA-C, MSN, LAPTM4A, MEMO1, PTX3, COL6A2, ACTN4, ST13, GDI2, UFC1, NQO2, ATP1A1, LGALS3BP, HAT1, EIF3M, EHD2, GLG1, PSAP, KRT76, SEMA5A, COPS7A, ARPC4, SLC38A10, RPA3, BIRC6, MRPL49, EIF3D, EIF4E, EDF1, PAIP1, HNRNPH1, UBR2, HSPA9, CCT4, TRNT1, CAPN5, CRIP1, PSAPL1, FTH1, KRT85, GMDS, SAMHD1, LDHB, RAB1B, SEC14L2, CLIC1, CPPED1, IDI1, XTBD1, SEPTIN7, PKM, TRAP1, GIPC1, PRPS1, LTBP2, PPME1, PROCR, MYCBP, IAH1, DDX5, SEMA4D, GRB2, B3GALT6, LTF, UAP1, IMPDH2, TRIM47, CTPS1, SRSF5, IGSF8, CD44, CD63, GTF2B, SEMA3F, EPHA4, FKBP3, FLRT3, ATP5IF1, TPM3, ELAVL1, BBOX1, DNAJB6, ILF3, RCC1, NONO, MGAT2, POLDIP2, TCEA1, DPYSL2, BCAM, DSP, AP1B1, TWF2, SNRPD2, GCNT1, TMPO, EFTUD2, PDXK, CUL3, SOD3, CCDC25, PPP4R3A, CD82, COPS5, HSPE1, NIP7, LGALS7, VPS28, CGN, HSPBP1, LSM2, KPNA3, GNAI3, SF3B1, KRT2, EIF2S1, ATP5F1A, ARHGDIA, MAD2L1, RPS5, CIAPIN1, NEO1, DIABLO, CPOX, CDK6, EIF3G, ANGPT1, PDGFRL, GSPT1, SKIC3, SERPINB2, CXCL16, CALU, TPD52L2, CLDN3, PDCD6IP, SLC7A1, PLXNB2, PAM, PGLS, STARD10, SERINC3, AP1M1, MOB4, ANG, GCLM, GNPTG, SWI5, LGALSL, NRG1, PCBP2, RAP1GDS1, INHBA, HNRNPL, EXOSC8, NGFR, HNRNPF, NHLRC3, PRRC2A, IDH3A, EIF3A, TXNDC5, SNX3, EPPK1, POLR2I, TJP1, NRP2, SPTBN2, CGREF1, SNRNP70, TATDN1, FUCA2, PDLIM1, LDLR, UBA6, MAN2C1, TOP1, RANBP1, IFITM3, EIF4G1, CCN4, HNRNPA2B1, BAIAP2, CANT1, NAA38, NCKAP1, PSMB4, CDKN2B, TOP2A, ANLN, MMP14, HSPG2, RGMA, BKGD, PDAP1, PFDN4, RBM8A, LYPLA2, FKBP2, SKIC8, FETUB, PSME1, DPP7, ATP2B1, CAND1, COPS8, GRWD1, HYOU1, CRISP3, SF1, SPINT2, SNRPC, GNPDA2, EIF3I, PCOLCE, LRP1, SNRPA1, ISYNA1, GSN, PPA1, PSMA4, DCTPP1, COPA, KLK6, ENO3, SDCBP, TMED5, EIF6, SF3B4, MMP2, FHL2, PLRG1, ALDH3A1, HK1, IPO9, DBI, AAK1, VCAM1, SND1, PSMA2, DNAJB11, UBE2H, ST3GAL4, NPLOC4, LGALS1, SNRNP40, PDCD6, ANP32B, SNX2, PSMA1, TUBB, CXCL6, CFDP1, POF1B, XRN2, ITGB1, VCL, PSMB3, KRT86, GUSB, PRRC2C, RBBP5, GPA33, TBCA, CARS1, CTSC, LRRC47, PDGFB, C1R, ARL3, CLTC, TNFRSF12A, COL17A1, HAGH, SRSF3, TUBA1A, GSTA5, PPM1L, YWHAB, SPTBN1, NUMA1, NME1, LAMTOR5, CPA4, PPP6C, GLRX, SF3B6, MYH14, RHOA, NPM1, NASP, DPP3, RPS2, AP1M2, TIMM8B, SSBP1, TIPRL, MMP10, NAA50, NUCB1, HK2, TUBA1B, CHCHD4, GPRC5A, LSM6, PPP2CA, RRAS2, EPHA1, CKS2, SF3B3, VARS1, ARRDC1, CRIP2, CPQ, ECHDC1, TSN, PLA2G15, PTGR2, DDX17, CRLF1, RPL27, SDC1, HARS1, FBLN1, HSPA4, PTGFRN, COL4A2, PPM1A, VEGFA, EPHB4, ACOX1, TIAL1, ALDH7A1, HS6ST1, IL6ST, ACTB, CNN3, ADAM17, GALNT1, ACP3, NOP16, NUDCD2, POGLUT2, AHCY, CUL4B, FUCA1, TPM1, C1QTNF1, TPM2, NUDT5, GAS6, KRT73, CNPY2, IMPA2, FLNB, RBBP4, CNTN2, SERPINE1, IFITM2, SDC4, GCNT2, S100A6, RRM1, HSPH1, TXNDC12, CAT
